Source: Rummagene, which extracts columns of genes from supplementary tables. Genes are given as human symbols even where the study used another organism, and not in the table's order.

Genes (9): CD58 CDKN2A SOCS1 TNFAIP3 B2M PTEN STAT6 CIITA NOTCH1
Column: CCR3-9-e04504-s001.xlsx-Feuil1-Gene
Caption: 1. Biopsy 2 presented multiple alterations characteristic of PMBL mutational profiles, notably targeting STAT6, SOC**S1**  Table1  Click here for additional data file

Paper: PMC8365538
